Paper: PMC4302352
Source: Rummagene, which extracts columns of genes from supplementary tables. Genes are given as human symbols even where the study used another organism, and not in the table's order.

Column: 164087.f1.xlsx-Up-regulated_genes-GENE_symbol
Caption: The gene symbol, P-value, the average expression value in pituitary adenoma and normal control tissues, and fold change of all DEGs were available in the Supplementary Table 1
Genes (1631): AANAT ABCC6 ABCG4 ABCG8 ABHD16A ABLIM3 ABRA ABRAXAS1 ABT1 ABTB3 ACER1 ACKR1 ACMSD ACOT1 ACOT2 ACRBP ACSM5 ACTL9 ACTR5 ACTRT1 ACY3 ADAD1 ADAM21 ADAM30 ADAM32 ADAMTS14 ADAMTS16 ADAMTS20 ADAMTS4 ADAMTS8 ADAMTSL1 ADCY1 ADGRB2 ADGRF4 ADGRG3 ADGRG4 ADGRG5 ADGRG7 ADORA3 ADRA2A ADRA2B AFAP1L1 AGBL1 AGBL4 AGK AGXT2 AHSP AJAP1 AK8 AKAP6 AKNA ALAD ALOX12 AMER3 AMHR2 ANGPT2 ANKDD1A ANKLE1 ANKRD13B ANKRD22 ANKRD30A ANKRD40 ANKRD45 ANKRD50 ANKRD6 ANKS4B ANLN ANO2 AOAH APH1A APLF APLNR APOA5 APOBEC3A APOBEC3G APOBEC4 AQP11 ARFRP1 ARHGAP20 ARHGAP24 ARHGAP30 ARHGAP31 ARHGAP32 ARHGEF11 ARL9 ARMC2 ASAH2B ASAP1 ASB11 ASB12 ASB17 ASB5 ASPM ASTN2 ASZ1 ATAD2 ATAT1 ATG10 ATL1 ATL2 ATOH7 ATP1A3 ATP2A2 ATP2B2 ATP5F1B ATP5MJ ATP5PB ATP6V0D2 ATP6V0E1 AVL9 B3GALT2 B4GALNT1 BAG1 BAG6 BBS12 BCAS4 BCO1 BEND6 BEX1 BEX2 BIN2 BLID BMAL2 BPIFA3 BPIFB2 BPIFB6 BRD10 BRD3OS BRINP3 BRIP1 BTBD8 BTD BTLA BTNL9 BUB1 BUB1B C10orf62 C10orf90 C11orf16 C11orf87 C12orf75 C16orf54 C16orf78 C1QL1 C1QL2 C1QTNF7 C1orf94 C20orf203 C22orf42 C2orf66 C2orf80 C3orf62 C4orf17 C4orf36 C5orf34 C6orf163 C7orf25 C9orf43 CA10 CA5B CABCOCO1 CABP1 CABP4 CABS1 CACNA2D4 CACNG2 CACNG7 CACNG8 CALHM1 CALHM2 CALML6 CAMK1G CAMK2N1 CAMKV CAPN8 CAPRIN1 CAPZA3 CARD11 CARD18 CARF CARNMT1 CASK CASP14 CASQ1 CASS4 CATSPERB CATSPERE CBLC CBLN4 CBY2 CCDC102B CCDC116 CCDC121 CCDC138 CCDC157 CCDC18 CCDC180 CCDC185 CCDC190 CCDC198 CCDC63 CCDC71 CCDC83 CCDC89 CCHCR1 CCNB1 CCSER1 CD163L1 CD200R1 CD300LF CD300LG CD99L2 CDC50A CDCA4 CDCA5 CDCA8 CDH10 CDH23 CDH8 CDH9 CDHR1 CDHR2 CDK15 CDK18 CDK19 CDK9 CDNF CDRT4 CDX4 CDYL2 CEACAM21 CEACAM4 CELA1 CELF5 CENPF CENPH CENPK CENPQ CENPU CENPW CEP152 CEP192 CEP85 CERS6 CFAP100 CFAP43 CFAP68 CHCT1 CHRDL2 CHRM1 CHRNA5 CHRNB2 CHRNG CHST4 CIART CILP2 CIMAP1C CIMIP4 CIMIP5 CIP2A CKLF-CMTM1 CKMT1A CLCN5 CLCNKB CLDN15 CLDN19 CLDN2 CLDN20 CLEC12B CLEC2L CLEC3A CLEC4D CLEC4F CLEC4G CLN6 CLSPN CLSTN2 CLTRN CLUL1 CMTM2 CNBD1 CNGA1 CNIH3 CNOT2 CNOT6L CNPY1 CNTD1 CNTN6 CNTNAP5 COBLL1 COG6 COL14A1 COL23A1 COL2A1 COL5A3 COL6A5 COPS6 COX4I1 COX4I2 COX5A COX6B2 COX7B COX7B2 COXFA4L2 COXFA4L3 CPA4 CPA5 CPA6 CPLANE2 CPXCR1 CRABP1 CRACD CRACR2A CRIP3 CRYBA1 CRYGC CRYGD CSAG2 CSGALNACT2 CSMD1 CSPG5 CST2 CST4 CST9L CTC1 CTDP1 CTLA4 CTNNA3 CTSV CTTNBP2NL CTU1 CUL3 CXCR2 CXorf58 CYB5D2 CYGB CYP11A1 CYP2C18 CYP2S1 CYP4Z1 CYP8B1 CYSLTR1 CYSLTR2 DAB1 DAG1 DAPL1 DAPP1 DBNDD1 DCAF4L2 DCD DCDC2 DCHS2 DCLRE1B DCX DDIAS DDX31 DDX46 DEFB118 DEFB123 DEFB125 DEFB127 DEFB129 DEPDC1 DEPDC1B DGAT2 DHRS4 DHRS9 DIAPH3 DIPK2B DIRAS2 DLGAP1 DLGAP5 DLL4 DLX3 DNAAF3 DNAH10 DNAH12 DNAH9 DNAI4 DNAJB7 DNAJB8 DNAJC5B DNAJC5G DNHD1 DNTT DOCK8 DOK6 DOLK DOP1A DPF3 DPP9 DPPA3 DPYSL5 DRAXIN DRC1 DSCC1 DSG4 DSTN DTL DTWD2 DTX3 DUS2 DUSP10 DYNC1H1 DYNLL1 DYNLT5 DZIP1L E2F7 EBF2 EDDM3A EEF2 EFCAB11 EFCAB5 EFHB EGLN3 EHHADH EIF1 EIF2AK2 ELFN2 ELK1 ELOVL2 ELOVL3 ELSPBP1 EMC1 EMSY ENAM ENPP3 ENTHD1 EOMES EPG5 EPHA6 EPHA7 EPHB1 EPHB6 EPN3 EPS15L1 ERCC8 ERICH5 ERICH6 ERICH6B ERLEC1 ERVFRD-1 ETNK2 EXOSC5 FAAP24 FAIM2 FAM111B FAM135A FAM170A FAM171A1 FAM171A2 FAM180A FAM181B FAM184B FAM193B FAM3D FAM43B FAM47B FAM9C FANCB FANCD2 FANCM FAR2 FARP2 FASTKD4 FATE1 FBXL13 FBXL17 FBXL20 FBXO36 FCAMR FCRL1 FCRL4 FCRL5 FDXACB1 FEM1A FEV FGD2 FGD4 FGF19 FGF20 FGFBP2 FHL5 FIBCD1 FILIP1L FITM1 FLACC1 FLOT2 FMNL3 FNDC3A FNDC8 FOXA3 FOXN4 FOXO6 FOXR2 FRMD7 FRMPD1 FRRS1L FSCB FUBP1 G6PC2 GABBR2 GABRQ GADL1 GAL3ST1 GAL3ST3 GALM GALNT12 GALNT13 GALP GAMT GAPT GARIN2 GARIN6 GATA3 GCNT1 GCNT3 GCSAM GDPD4 GEN1 GFI1B GFRA2 GGH GIMAP1 GINS2 GINS4 GIPC2 GJA3 GJC1 GJC3 GLI1 GLIPR1L1 GLRA2 GLRA3 GLYATL2 GML GNB3 GNGT2 GOT1L1 GP6 GPR101 GPR137C GPR15LG GPR174 GPR21 GPR22 GPR34 GPR55 GPR6 GPR63 GPR75 GPR82 GPR85 GRHL3 GRIA3 GRIA4 GRID2 GRIK1 GRIK4 GRIN2A GRK7 GRM1 GRM8 GRTP1 GSDMA GSDMC GSG1L GSK3B GSTA5 GTPBP2 GTPBP6 GTSF1 GTSF1L GUCA1C H2AC19 H2AC7 H2BC21 H3-3A H4C7 HACD4 HAND1 HAPLN3 HAPLN4 HAS1 HAS3 HASPIN HCN3 HDC HDX HEATR1 HEATR9 HEMGN HERC6 HHIP HIGD1B HIPK4 HJURP HLA-A HLA-C HMGA2 HMGB4 HORMAD2 HOXA13 HOXB8 HOXC12 HOXC9 HPCAL4 HPGDS HRH3 HRH4 HROB HS3ST5 HSBP1 HSD17B14 HSF2 HSFX1 HTATSF1 HTR1A HTRA3 HUNK HYCC1 HYLS1 IDH1 IDI2 IDO2 IFITM10 IFNE IFNK IGIP IGSF11 IGSF21 IGSF5 IGSF8 IHO1 IL17RD IL1RAPL2 IL20 IL20RB IL31RA IL34 IL36A IL36B IL36G IMPDH1 IMPDH2 IMPG2 INCENP ING5 INHA INPP5J INSM2 IP6K3 IPCEF1 IQCC IQCF1 IQCF2 IQCH IQGAP2 IRAK2 IRX5 ITGA4 ITIH5 ITM2B ITPR2 ITPRID1 IZUMO1 IZUMO1R JAKMIP2 JMJD8 JPH1 JTB KANSL2 KANSL3 KASH5 KATNB1 KBTBD4 KCNA10 KCNA3 KCNA5 KCNA7 KCNH7 KCNIP1 KCNK18 KCNK3 KCNK9 KCNQ5 KCNRG KCP KCTD14 KCTD16 KDM4D KERA KIAA0040 KIAA0408 KIAA1328 KIF11 KIF12 KIF15 KIF18A KIF20B KIF21B KIF2B KIF4A KIRREL2 KL KLB KLF17 KLF8 KLHDC8B KLHDC9 KLHL10 KLHL14 KLHL17 KLHL30 KLHL31 KLHL32 KLHL41 KLHL6 KMT5C KNTC1 KRT25 KRT27 KRT28 KRT74 KRT78 KRT79 KRT82 KRTAP11-1 KRTAP13-1 KRTAP13-2 KRTAP17-1 KRTAP3-2 KRTAP3-3 KRTAP4-1 KRTAP4-2 KRTAP4-8 KRTAP7-1 KRTAP9-2 KRTAP9-3 L2HGDH LACRT LAMP5 LANCL3 LAPTM4A LARS1 LATS1 LAX1 LCE1B LCE1E LCN15 LCTL LDAF1 LEMD1 LENG1 LGALS12 LGALS2 LHFPL5 LIAT1 LIG3 LILRB3 LINGO1 LINGO4 LIPH LIPI LMNTD1 LOC728392 LOXL3 LPAR5 LPCAT2 LRFN1 LRFN5 LRG1 LRGUK LRPAP1 LRRC18 LRRC25 LRRC28 LRRC3B LRRC7 LRRC71 LRRTM1 LRRTM2 LY6G6F LY6K LYLDT1 LYPD2 LYPD4 LYPD6 LYPD6B LYZL4 M1AP MAB21L2 MAB21L3 MAD2L1 MAEL MAGEB10 MAGEB18 MAGEE2 MAGI1 MALRD1 MAMDC2 MANEAL MAP3K20 MAPK15 MARS2 MARVELD3 MAS1L MB21D2 MBD2 MBD3L1 MBD5 MC3R MC4R MCEMP1 MCF2 MCHR2 MCM2 MCOLN2 MCU MDGA2 MEAF6 MED10 MED22 MFAP3 MFSD8 MGARP MGAT3 MICAL2 MIF4GD MIGA2 MINDY4 MKS1 MLLT10 MLLT3 MLNR MLST8 MMP15 MMP16 MMP21 MMP26 MND1 MOB3A MOB3C MOCS3 MORC1 MORN1 MORN3 MOV10L1 MPL MPP2 MPP4 MRAP2 MRGPRX3 MRGPRX4 MROH7 MRPL51 MS4A14 MS4A6A MS4A8 MSS51 MSTN MT-CYB MTARC2 MTBP MTCL2 MTFR2 MTMR14 MTMR7 MTMR8 MUCL3 MUSK MYLK4 MYO18A MYO18B MYO1H MYO3B MYOCD MYOM3 MYPN NAA60 NAALADL1 NADK2 NALCN NALF2 NATD1 NAV1 NAXE NCAM1 NCAN NCAPG NCKAP5 NCS1 NDE1 NDST1 NDST4 NDUFA1 NDUFA10 NDUFA12 NDUFB4 NDUFC2 NECAB1 NECTIN3 NEIL3 NEK8 NEK9 NETO1 NFAM1 NFKBIL1 NFYC NHEJ1 NIBAN3 NKAIN3 NKAPL NKX6-2 NKX6-3 NLRP10 NLRP11 NLRP13 NLRP4 NLRP6 NLRP9 NME9 NMUR2 NODAL NOX4 NOXRED1 NPAT NPL NR1H2 NR5A1 NREP NRG1 NRIP2 NRIP3 NRROS NT5C1A NT5DC4 NTM NUBP2 NUF2 NUP210L NUSAP1 NXNL2 NYNRIN ODAD1 OIP5 OIT3 OLIG1 OLIG3 OMG OOSP2 OPALIN OR10A4 OR10J5 OR1C1 OR1D2 OR1D5 OR1L3 OR1Q1 OR2B2 OR2C1 OR2C3 OR2S2 OR2V2 OR3A3 OR4A15 OR4X2 OR51B2 OR51D1 OR51E1 OR52B2 OR52D1 OR56B1 OR5P2 OR6M1 OR6N1 OR7G3 OR8D2 OR8G1 ORMDL1 ORMDL3 OSBPL6 OSBPL7 OSR1 OTOP1 OTUB2 OTUD7A OTX1 P2RY12 P2RY13 P2RY4 PABIR2 PABPC4L PACRGL PAGE5 PANX3 PAQR4 PAQR7 PAQR8 PARP1 PARVG PASD1 PATE1 PATE2 PBK PCDH18 PCDHA6 PCDHAC1 PCDHAC2 PCDHB2 PCDHB3 PCDHB9 PCDHGA1 PCDHGA5 PCDHGC3 PCDHGC5 PCED1B PCNX3 PCSK1N PCSK9 PCYT1B PDE6H PDE7B PDILT PDZD9 PDZRN4 PEBP1 PEG10 PGAM5 PGBD1 PGLYRP3 PGLYRP4 PHF12 PHOSPHO1 PIF1 PIGB PIK3C2G PIK3CB PIK3R3 PIMREG PIP5K1A PIP5KL1 PIPOX PKN3 PLA2G12B PLA2G1B PLA2G4C PLAAT2 PLAC9 PLB1 PLCD3 PLCZ1 PLD2 PLD3 PLD4 PLEKHA5 PLEKHA7 PLEKHA8 PLGLB1 PLK4 PLPPR3 PLXDC1 PNMA8B PNPLA5 POC1A POC5 PODN PODXL2 POFUT3 POLE POLE2 POLR2D POLR3C POM121L12 POMGNT2 POMK POPDC2 PPARGC1B PPBP PPCDC PPP1R14D PPP1R21 PPP1R36 PPP2R5E PPP4R4 PRAC1 PRC1 PRCD PRDM7 PRICKLE2 PRIM2 PRKAG3 PRKCG PRMT8 PROM2 PRPF40B PRR23E PRSS55 PRSS58 PRTG PRUNE1 PSD PSD2 PSKH2 PSMA8 PSMB2 PSMB6 PSMG4 PTGDR2 PTGFRN PTPN5 PXK QRICH2 RAB2A RAB3A RACGAP1 RAD18 RAD9B RAET1E RASEF RASGEF1C RBL1 RBM45 RBM48 RBP5 RBSN RD3 REG3G REG4 REM1 RERG RERGL REXO1 RFC3 RFTN2 RFX6 RGS18 RGS7BP RHBDD2 RHBDL2 RHBG RHEBL1 RHEX RHOT1 RHOXF1 RIBC1 RIMKLB RIPK3 RIPPLY1 RLN3 RMDN2 RNASE7 RND2 RNF121 RNF125 RNF133 RNF152 RNF157 RNF166 RNF32 RNGTT ROMO1 ROR2 RP1 RP1L1 RPE65 RPL11 RPL18 RPS6KL1 RRM2 RSRC1 RTL3 RTL9 RTP1 RUFY2 RUMY4 RUNX3 RXFP1 RXFP2 S100Z S1PR3 SAA2 SACK1A SACK1D SAMD10 SAR1B SARAF SASS6 SAXO1 SAXO2 SBF2 SBK1 SCAND3 SCD SCG5 SCIMP SCN1A SCN2B SCUBE1 SDR9C7 SEC11C SEC14L4 SEMA6A SEMA6D SENP6 SEPSECS SERINC2 SERPINA10 SERPINA12 SERPINB11 SERPINB12 SERPINI1 SEZ6L SFRP5 SFTA2 SGCZ SGO1 SGTB SH2D1B SH2D4B SH3TC2 SHC2 SHCBP1 SHOC1 SIAH3 SIGLEC1 SIGLEC11 SIGLEC5 SIGLEC9 SIMC1 SIN3A SIRPD SIRT5 SIX2 SKA3 SKIC8 SKIDA1 SKP2 SLC12A1 SLC12A5 SLC12A8 SLC13A4 SLC16A14 SLC17A8 SLC19A3 SLC22A16 SLC22A4 SLC23A2 SLC23A3 SLC25A2 SLC25A41 SLC25A48 SLC25A53 SLC26A9 SLC27A4 SLC29A3 SLC30A10 SLC30A6 SLC30A8 SLC35D3 SLC35F1 SLC35F4 SLC35F5 SLC38A4 SLC39A5 SLC3A1 SLC46A2 SLC47A2 SLC4A9 SLC52A3 SLC5A10 SLC5A8 SLC66A1 SLC7A13 SLC8A1 SLC8A3 SLC9A2 SLC9A9 SLC9B1 SLC9C2 SLCO4C1 SLCO6A1 SLFN12 SLFN13 SLITRK2 SLITRK4 SLX9 SMC1B SMCO2 SMCR8 SMIM10 SMIM43 SMOC1 SMYD1 SNCB SNRNP70 SNTN SNX12 SNX20 SNX32 SNX33 SOD1 SOHLH2 SORCS2 SP6 SP7 SPACA4 SPACA7 SPATA12 SPATA16 SPATA19 SPATA3 SPATA31H1 SPATA46 SPATA9 SPC24 SPCS1 SPDL1 SPDYA SPDYE2 SPDYE5 SPHKAP SPIC SPINK6 SPINT2 SPOCK3 SPRR4 SPTSSB SPX SPZ1 SRARP SREBF1 SRR SRRM2 SRSF11 SRSF3 SRSF5 SSBP2 SSR4 ST6GAL2 ST6GALNAC1 ST8SIA1 ST8SIA5 STAC STAP1 STARD9 STBD1 STIM1 STK17A STK32A STK32B STMN4 STOML3 STON2 STPG4 STRIP2 STX3 SUCNR1 SUFU SUGCT SULT1C4 SULT4A1 SUN3 SURF1 SUV39H1 SUV39H2 SYCE3 SYNE3 SYNGAP1 SYT12 SYT5 SYT9 TAAR1 TAAR6 TAAR8 TAAR9 TAC4 TADA2A TAF8 TAFA4 TAPT1 TAS2R10 TAS2R20 TAS2R39 TAS2R41 TAS2R5 TAS2R50 TAS2R9 TBCD TBL1XR1 TBX21 TCEAL2 TCF19 TCN2 TCP1 TCTN2 TDRD10 TDRP TEAD2 TECTA TEDDM1 TEKTL1 TENT5A TENT5D TESK2 TESMIN TET1 TEX19 TEX47 TEX55 TFAP2E TGM7 THEM6 THRSP TIFA TIGD4 TIGIT TIMD4 TINAG TLE4 TLR10 TLR3 TM6SF1 TM7SF2 TMC8 TMCO5A TMED6 TMEFF2 TMEM106A TMEM108 TMEM169 TMEM174 TMEM207 TMEM213 TMEM217 TMEM25 TMEM252 TMEM31 TMEM37 TMEM40 TMEM59 TMEM59L TMEM64 TMEM71 TMEM72 TMEM74 TMEM74B TMEM86A TMOD4 TMPRSS11B TMPRSS12 TMPRSS13 TMSB15A TMSB15B TMX4 TNFRSF10A TNFRSF11B TNFSF11 TONSL TOP2A TP53AIP1 TP73 TPD52L3 TPH2 TREM2 TREML4 TRERF1 TRIM40 TRIM48 TRIM49 TRIM63 TRIM65 TRIM67 TRIM74 TRIML2 TRMT44 TRMT9B TRPC7 TRPV5 TSGA10 TSGA13 TSLIG2 TSPAN15 TSPEAR TSPYL6 TSSK1B TSSK4 TTBK2 TTC16 TTC33 TTI2 TTK TTLL10 TTLL11 TTLL6 TTLL9 TUBB1 TUBE1 TUBGCP3 TVP23A TXNDC8 UBB UBE2T UBQLN3 UCKL1 UCN3 UGT3A1 ULBP2 ULBP3 UNC13C UNC13D UNC5CL UPB1 UPP2 UQCR10 UROC1 USH1G USP26 USP38 USP44 USP49 UTP25 VANGL2 VCF2 VEGFC VIPAS39 VKORC1L1 VMA12 VN1R2 VN1R5 VPS37A VSTM1 VSTM2A VTI1A VXN WBP2NL WDFY2 WDR25 WDR33 WDR49 WDR76 WDR88 WFDC12 WFDC9 WNT7B WNT9B WWOX XAGE5 XIRP1 XRCC4 XYLT1 YIPF7 ZAR1 ZBTB12 ZBTB22 ZBTB39 ZBTB7C ZC3H11D ZCCHC13 ZCCHC18 ZCCHC4 ZEB1 ZFP42 ZFPM2 ZIC4 ZIK1 ZKSCAN4 ZKSCAN8 ZNF114 ZNF174 ZNF19 ZNF221 ZNF223 ZNF225 ZNF287 ZNF300 ZNF324B ZNF354C ZNF367 ZNF385B ZNF395 ZNF408 ZNF430 ZNF442 ZNF467 ZNF474 ZNF479 ZNF501 ZNF519 ZNF530 ZNF543 ZNF547 ZNF557 ZNF560 ZNF582 ZNF589 ZNF596 ZNF597 ZNF616 ZNF620 ZNF624 ZNF626 ZNF662 ZNF676 ZNF677 ZNF681 ZNF684 ZNF695 ZNF701 ZNF703 ZNF747 ZNF804A ZNF804B ZNF808 ZNF823 ZNF845 ZNF853 ZNF865 ZNF883 ZNF90 ZP4 ZPLD1 ZRANB3 ZSCAN2 ZSCAN22 ZSCAN23 ZSCAN25 ZSCAN4 ZSWIM2 ZSWIM3 ZWINT

Column: 164087.f1.xlsx-Down-regulated_genes-Unnamed_0
Caption: The gene symbol, P-value, the average expression value in pituitary adenoma and normal control tissues, and fold change of all DEGs were available in the Supplementary Table 1
Genes (1715): A2M A4GALT AACS AADAT ABCA8 ABCC8 ABHD12 ABHD16A ABHD16B ABHD3 ABHD6 ABI3BP ACACB ACADM ACSS3 ACTL8 ACVR1 ACVR1C ACY1 ADCY4 ADCY9 ADGRL2 ADGRL4 ADIRF ADM ADSS1 AEBP1 AFDN AGO3 AGPAT3 AGR2 AGR3 AGT AHNAK AIF1L AIFM1 AK8 AKIRIN2 AKR1C1 AKR1C2 AKR1C3 ALDH1A2 ALDH1A3 ALDH1L2 ALDH2 ALDOC ALG2 ALK ALPK3 ALPL AMOTL2 AMZ2 ANAPC16 ANAPC4 ANGEL1 ANKK1 ANKRD13D ANKRD27 ANKRD29 ANKRD33 ANKRD37 ANKRD42 ANKRD9 ANO10 ANXA2 ANXA3 ANXA4 ANXA9 AP4E1 APOA1 APOD APOLD1 APPL2 AQP4 ARAP3 ARC ARHGAP18 ARHGAP36 ARHGAP5 ARHGEF10 ARHGEF19 ARHGEF28 ARHGEF5 ARID3A ARL4A ARL4D ARLN ARMC9 ARPC1B ARPC5L ARPP21 ARRDC4 ARSK ART3 ASAP2 ASMT ATAD3C ATCAY ATE1 ATF3 ATF7IP ATG101 ATL3 ATP11A ATP13A1 ATP1B3 ATP2C1 ATP8B1 ATP8B2 AVPI1 AXIN2 B3GALNT2 B3GNT2 B3GNT5 B3GNT8 BAG3 BAIAP2L1 BAMBI BBOX1 BBS10 BBS2 BCAT1 BCL6 BEND4 BEND7 BHLHE22 BHLHE23 BHLHE40 BIN3 BKGD BLM BMS1 BRAF BRAT1 BROX BSDC1 BTBD1 BTBD6 BTG2 BUD13 BZW2 C11orf42 C11orf96 C18orf21 C1QC C1QTNF4 C1R C1RL C1S C1orf122 C1orf162 C1orf198 C1orf210 C20orf141 C21orf91 C2CD4A C2orf42 C3orf38 C5orf24 C7 C9orf85 CA12 CA4 CABYR CACNA1B CACNA2D2 CALU CAMK2N2 CAMSAP2 CAPN1 CAPS2 CAPSL CARHSP1 CASP7 CAT CAVIN2 CBR4 CBS CCDC110 CCDC112 CCDC127 CCDC14 CCDC39 CCDC68 CCDC88B CCL2 CCN1 CCN2 CCNY CD14 CD24 CD302 CD79B CD99 CDADC1 CDC25B CDC42SE1 CDC7 CDH1 CDK2AP2 CDK3 CDKN1A CDKN2A CDKN2AIP CDKN2B CEACAM19 CEACAM5 CEBPD CECR2 CELF2 CELF6 CELSR1 CEMIP2 CEP112 CEP126 CEP19 CEP20 CEP70 CEP76 CEP89 CERCAM CERK CERS3 CERS6 CES4A CFAP107 CFAP251 CFAP36 CFAP52 CFAP54 CFAP70 CFAP95 CFAP96 CFB CFI CFLAR CGNL1 CHCHD1 CHCHD4 CHCHD5 CHD5 CHD7 CHIC2 CHMP4C CHRDL1 CHST1 CHST12 CHST15 CHST2 CHST6 CHSY1 CHTOP CIAO2A CIBAR2 CIMAP3 CIPC CISH CKAP2 CLCNKA CLDN11 CLDN3 CLDN7 CLEC2B CLGN CLIC2 CLPTM1L CLTCL1 CMBL CMPK1 CMTM4 CNDP2 CNEP1R1 CNFN CNGA3 CNKSR3 CNN3 CNOT10 CNR1 COA7 COBL COCH COG3 COL11A1 COL22A1 COL4A3 COL4A4 COL4A6 COL6A6 COL8A1 COL9A2 COMMD1 COMMD7 COMMD8 COMMD9 COPG1 COPS4 COPS9 COQ10A CORO1C COTL1 COX18 COXFA4 CP CPED1 CPLX1 CPSF3 CRACDL CRAMP1 CREG1 CRELD2 CRIM1 CRISPLD2 CRK CRYAB CRYBG3 CSGALNACT1 CSH1 CSH2 CSHL1 CSNK1A1L CSNK1G3 CT45A1 CT45A5 CTBS CTH CTHRC1 CTIF CTNNB1 CTRB1 CTXN3 CWC15 CWC22 CWC27 CWF19L2 CXCL13 CXCL17 CXCR4 CXXC1 CXXC5 CYBRD1 CYP1B1 CYP20A1 CYP2R1 CYP4B1 CYREN CYRIA CYS1 CYSTM1 D2HGDH DBNDD2 DCAF12 DCBLD1 DCN DCPS DCUN1D4 DDI2 DDRGK1 DEDD2 DEF8 DENND2D DEPP1 DERA DGLUCY DHRS3 DHX32 DHX36 DIP2C DLG5 DLGAP2 DLK1 DLL1 DNAAF1 DNAAF11 DNAAF4 DNAAF5 DNAAF8 DNAJB1 DNAJB11 DNAJC21 DNAJC22 DNAL1 DNALI1 DNASE1L3 DOCK6 DOK5 DOK7 DPCD DPY19L3 DRC11 DROSHA DSG2 DTX3L DTX4 DUS1L DUSP16 DUSP18 DUSP2 DUSP22 DUSP5 DVL2 DYNC2I1 DYNC2I2 DYNLT3 EAF1 EAF2 EBPL ECHDC2 ECHDC3 ECRG4 EDEM2 EDEM3 EFEMP1 EFHC2 EFNA1 EFTUD2 EGR1 EGR3 EHD4 EHMT1 EID2 EID2B EIF1AD EIF2AK3 EIF2D EIF4ENIF1 ELAVL3 ELMO3 ELMOD1 ELMOD3 ELOVL1 EMCN EMP2 ENOPH1 ENPP1 ENPP5 ENPP6 ENTPD7 ENTPD8 ENTREP1 EPB41L5 EPC1 EPC2 EPGN EPHX1 ERBB3 ERCC6 ERN1 ERRFI1 ESPNL ESRP1 ESRRG ESYT2 ETHE1 ETNK1 ETV1 EVA1C EXOC2 EYA1 EYA4 EZR F11R F13A1 F2R F3 FABP7 FAHD1 FAM107A FAM110C FAM111A FAM114A1 FAM133A FAM162B FAM163A FAM167A FAM167B FAM174B FAM181A FAM209A FAM222A FAM24B FAM3B FAM43A FAM53A FAM53C FANK1 FARP1 FASN FAT1 FBLL1 FBLN5 FBLN7 FBN3 FBXL3 FBXO15 FBXO16 FBXO2 FBXO30 FBXO31 FBXO32 FBXO34 FBXO8 FBXW12 FCN2 FCN3 FCSK FERMT2 FFAR4 FHL2 FICD FIGN FKBP8 FLNB FLVCR1 FMO2 FMOD FNDC9 FOS FOSL2 FOXB1 FOXC1 FOXD3 FOXL2 FOXO1 FOXQ1 FPGT FRMD4A FRMD5 FRMD6 FRMD8 FTSJ3 FUCA2 FUNDC1 FXYD1 FXYD3 FXYD6 FYB2 FYCO1 FZD5 FZD7 FZD9 GABRA6 GABRB1 GADD45B GADD45G GAL GALNS GALNT11 GALNT14 GALNT17 GALNT4 GAS1 GATB GATD1 GBP3 GCNA GCNT2 GCNT7 GDA GDAP1 GDE1 GDF15 GEMIN5 GET4 GFPT1 GGT6 GH1 GH2 GHDC GHSR GIMAP4 GINM1 GJA1 GJB7 GJD3 GLDC GLIS3 GLRX GLRX2 GLT8D2 GMCL1 GMNN GMPPA GMPPB GNA13 GNAL GNG5 GNL2 GNL3 GNMT GNPDA2 GNRHR GOLGA5 GOLIM4 GOLT1A GORAB GPANK1 GPATCH1 GPATCH11 GPBP1L1 GPC4 GPHA2 GPHRA GPHRB GPM6B GPNMB GPR150 GPR158 GPR176 GPR25 GPR62 GPRASP3 GPRIN3 GRAMD4 GRK5 GSDME GSPT2 GTF2IRD2B GTPBP4 GYG1 GYPC GYS2 H2AC21 H3C12 HACD1 HACE1 HAMP HAUS3 HCFC2 HCLS1 HDAC4 HECTD3 HENMT1 HEPACAM2 HEPH HERC5 HERPUD1 HERPUD2 HES1 HES6 HEY1 HEY2 HFM1 HINT3 HIP1R HIPK2 HM13 HMG20B HOOK1 HOOK3 HOXB4 HP HS3ST1 HS3ST3B1 HSD11B1 HSD17B1 HSD17B11 HSDL1 HSPA1A HSPA2 HSPB1 HSPB2 HSPB8 HSPBAP1 HTATIP2 ICAM2 ID1 ID2 ID3 IER2 IER3 IFI16 IFITM1 IFITM2 IFITM3 IFNGR2 IFT172 IFT43 IFT46 IFT54 IFTAP IGFBP2 IGFBP3 IGFBP5 IGFBP6 IGFLR1 IGSF3 IGSF9 IKBIP IKZF2 IL10RB IL17RB IL27 IL6R INMT INO80C INSIG2 INTS3 INTS8 INTU IPO4 IPPK IRAK1 IRAK3 IRF7 IRX3 ISG20 ISL2 ISM1 ISOC1 IST1 ITGA8 ITGBL1 ITM2C ITPR3 ITPRIP JAGN1 JAKMIP1 JHY JMJD7-PLA2G4B JPH3 JRKL JUNB JUP KAT8 KATNAL1 KAZN KCNE4 KCNG1 KCNG3 KCNH8 KCNJ16 KCNJ3 KCNJ6 KCNK1 KCNK12 KCNN2 KCNT2 KCTD1 KCTD12 KGD4 KHDRBS3 KIAA1191 KIF27 KIF5C KIFC2 KLC3 KLF10 KLF14 KLF15 KLF4 KLF5 KLHDC2 KLHL21 KLHL29 KLHL36 KLHL8 KLK11 KLRD1 KRT10 KRT15 KRT18 KRT8 KRTAP10-10 KRTAP4-12 LACTB2 LAIR2 LAMA5 LAMB1 LARP6 LATS2 LAYN LCA5 LCE2C LCE2D LCE5A LCN2 LCOR LDB2 LDHD LDLRAP1 LGALS3 LGALSL LGI1 LGI3 LGR4 LGR6 LHB LHFPL6 LHX3 LIPC LITAF LIX1 LMAN2L LMTK2 LONRF1 LONRF2 LONRF3 LPAR6 LPIN1 LRCH2 LRMDA LRP8 LRRC10B LRRC36 LRRC40 LRRC57 LRRC59 LRRC8C LSG1 LSM10 LSR LTBP1 LTF LUC7L2 LURAP1L LYPD1 LYRM7 LYSMD2 LYSMD3 LZTR1 MACO1 MAD2L2 MAFK MAGEB2 MAGEL2 MAL2 MAML3 MAMLD1 MAN1C1 MAP1S MAPKAPK3 MARVELD1 MB21D2 MCCC1 MCEE MCMBP MCOLN3 MCTP1 MED11 MED13 MED19 MED20 MED26 MED29 MED30 MEF2C MEIS1 MERTK METRNL METTL14 METTL21A METTL23 MFAP2 MFRP MGAT2 MIA MIB1 MICAL1 MICOS10 MICU1 MIEN1 MIMS2 MINDY1 MIS18A MIXL1 MLF1 MLLT6 MMGT1 MNMIP1 MNS1 MOB1B MOB2 MOK MOS MPP7 MPPED1 MPPED2 MPZL2 MRC2 MRI1 MRPL15 MRPL18 MRPL22 MRPL23 MRPL42 MRPL44 MRPS24 MRPS9 MSI1 MSI2 MST1 MT1H MT1X MTPAP MTRF1 MTRFR MUC1 MUS81 MYBPC3 MYC MYO15A MYO19 MYO5B MYO5C MYO7A MYO9A NAB2 NACA NACC2 NADK2 NADSYN1 NAMPT NANP NAV2 NBEA NBL1 NCAPG2 NDNF NDUFAF2 NECAB2 NEFH NEFM NEIL2 NEK11 NEMF NET1 NEUROG1 NFIB NFIL3 NFKBIZ NGB NGEF NHSL1 NIBAN1 NIPAL2 NKAIN1 NKAP NKX2-2 NLGN4X NLRC5 NMI NMRK1 NNMT NOA1 NOC3L NOL8 NOL9 NOP10 NOP14 NOP58 NOTCH2 NPAS2 NPAS4 NPBWR1 NPM3 NPR2 NPTX2 NR4A2 NRAP NRARP NRBP2 NRN1 NSMCE2 NSMF NSRP1 NSUN2 NSUN6 NT5DC2 NTN4 NTNG1 NTPCR NUBPL NUDT14 NUDT15 NUDT5 NUFIP2 NUMBL NUPR1 NXT1 OGN OLFML3 OMA1 OPA3 OPN3 OR4D2 OR52K2 OR6K2 OR7A5 ORMDL2 OSBPL11 OSMR OSTC OTOS OTUD1 P3H1 P3H4 PACC1 PAH PAK1IP1 PAK6 PALLD PALM2AKAP2 PAMR1 PAN2 PANX1 PAPLN PAPSS2 PARP12 PARP16 PARVA PAX4 PAX6 PCDHB10 PCDHB12 PCDHB14 PCDHB16 PCDHB4 PCDHB7 PCDHGA4 PCK1 PCOLCE PCP4L1 PCSK4 PCSK5 PCSK6 PDCD7 PDGFRL PDIA2 PDIA4 PDIA5 PDK4 PDPR PDSS2 PDZD4 PDZRN3 PECR PEDS1 PELI1 PEMT PET117 PEX12 PEX5L PFKP PGLYRP2 PGM2 PGM3 PGM5 PHACTR3 PHAX PHF13 PHF21B PHF5A PHF6 PHLDA2 PHLDB3 PHOX2A PHYHIP PI4K2B PIGA PIGU PIGV PIH1D1 PIM3 PIP4P1 PIP5K1B PJVK PKIB PKNOX2 PLA2G2F PLAGL1 PLCXD3 PLEKHA4 PLEKHG1 PLIN5 PLK3 PLPP5 PLPP6 PLPPR2 PLPPR4 PLSCR4 PLTP PLVAP PMAIP1 PMEL PMM2 PMP22 PMS2 PNKP PNMA5 PNMT PNPT1 POC1B POGLUT1 POLK POLR1E POLR1H POLR3A POLR3E POMC POMGNT1 PON3 POPDC1 POPDC3 POR POU1F1 PPARGC1A PPID PPIL1 PPL PPP1R12C PPP1R15A PPP1R2 PPP1R21 PPP1R35 PPP1R3B PPP2R5A PPP4R2 PPRC1 PRADC1 PRDM11 PREB PRELID3B PREX2 PRKCZ PRKG1 PRLR PRMT6 PRMT9 PROS1 PROSER1 PRPF38B PRPF39 PRR14 PRR15L PRR5 PRR5-ARHGAP8 PRRC2C PRRG4 PRSS16 PRTFDC1 PRXL2C PSAT1 PSMG3 PSTPIP1 PTBP2 PTER PTP4A3 PTPDC1 PTPN14 PTPRD PTPRE PTX3 PUM3 PUS3 PUS7 PWWP3B PXDC1 PXDN PXYLP1 PYCR2 PYGB QKI RAB10 RAB11FIP3 RAB13 RAB17 RAB20 RAB24 RAB25 RAB27A RAB30 RAB31 RAB34 RAB39B RAB40C RAB9A RAB9B RABGEF1 RAI1 RAI14 RAI2 RALB RALYL RAPH1 RARRES1 RARRES2 RASA3 RASD1 RASGEF1A RAX2 RBFOX3 RBM12B RBM18 RBM24 RBM26 RBM27 RBP4 RBP7 RBPMS RCN3 RCOR2 RDH10 REL RELL1 RELN RETSAT REXO4 RFX4 RGPD6 RGS17 RHOB RIGI RIIAD1 RILPL2 RIN2 RINT1 RIPOR1 RIPOR2 RLIG1 RMND5A RMP64 RNASE4 RNF111 RNF112 RNF145 RNF149 ROBO2 ROPN1 RPAP2 RPGR RPP40 RPRM RPS6KA2 RPS6KA6 RPUSD4 RRAGC RSPH1 RSPH10B RSPO3 RTL6 RTP4 RUNX2 RWDD4 RXRA S100A1 S100A10 S100A11 S100A16 S100B S1PR1 S1PR3 SAE1 SALL1 SASH1 SAT1 SAT2 SATB1 SAXO6 SBNO1 SCAF1 SCAF11 SCAF8 SCGB2A1 SCHIP1 SCIN SCNN1A SCPEP1 SCRG1 SCT SCUBE2 SDCCAG8 SEC16B SELENBP1 SELENOM SELENOS SELL SEMA3C SEMA4C SEMG2 SERHL2 SERINC5 SERPINA3 SERPINB9 SERPINE2 SERPING1 SERPINH1 SERTAD1 SERTAD2 SFMBT2 SFN SFRP2 SFT2D3 SFXN2 SGCD SGK3 SGMS2 SH2B2 SH3PXD2A SH3PXD2B SHANK3 SHFL SHISA2 SHQ1 SIPA1L2 SIRAL2 SIRPA SIX5 SKI SLAMF9 SLC12A2 SLC12A6 SLC12A7 SLC15A4 SLC16A4 SLC17A5 SLC19A2 SLC1A1 SLC1A2 SLC1A3 SLC1A5 SLC22A23 SLC22A5 SLC25A25 SLC25A28 SLC25A32 SLC25A33 SLC25A47 SLC26A11 SLC26A6 SLC27A2 SLC2A10 SLC30A3 SLC34A3 SLC35A4 SLC35F3 SLC36A4 SLC38A2 SLC39A12 SLC41A2 SLC44A3 SLC45A4 SLC47A1 SLC51A SLC66A3 SLC6A14 SLC6A17 SLC75A1 SLC7A5 SLC7A6 SLC8B1 SLCO2A1 SLIT1 SLIT2 SLPI SLTM SLU7 SLX9 SMAD3 SMAD7 SMAD9 SMARCAD1 SMARCAL1 SMCO4 SMG8 SMIM11 SMPDL3A SMYD4 SNAP47 SNTG2 SNX29 SOCS3 SOHLH1 SORBS1 SOX13 SOX2 SOX6 SOX7 SOX8 SOX9 SPAG4 SPAG6 SPARCL1 SPATA6 SPCS3 SPG21 SPINK4 SPINK5 SPINK7 SPIRE2 SPMIP4 SPMIP5 SPON1 SPPL2A SPPL3 SPRY2 SPRY4 SPRYD3 SPRYD7 SQLE SQOR SRA1 SRGN SRPRB SRPX SRPX2 SRSF4 ST18 ST3GAL6 STARD3NL STAT3 STAT4 STAT6 STEAP2 STEAP4 STK11IP STK17B STK36 STON1 STOX2 STX12 STX5 STYK1 STYXL1 SULF2 SUSD4 SWI5 SYAP1 SYT13 SYT17 SYT7 SYTL1 SZT2 TAAR5 TAC3 TAMM41 TANGO2 TAP1 TARS3 TAS2R16 TASOR TBC1D10A TBC1D23 TBC1D31 TBL1X TBX19 TBX3 TC2N TCEAL7 TCF7L2 TCIM TDO2 TDRD3 TDRD9 TEP1 TES TEX2 TFB1M TFB2M TFE3 TFEB TFPI TGFB2 TGFBI TGFBR1 TGFBR2 TGFBR3 TGIF1 THBS1 THBS2 THEM5 THRB THTPA THUMPD2 THUMPD3 TIAM1 TIE1 TIGAR TIGD7 TIMCC TIMM9 TIMP4 TIPE1 TJAP1 TLCD3A TLCD5 TLE1 TLE3 TLNRD1 TLR5 TMBIM1 TMC5 TMEM100 TMEM114 TMEM123 TMEM125 TMEM126A TMEM138 TMEM150C TMEM161A TMEM163 TMEM167A TMEM176B TMEM184C TMEM196 TMEM200C TMEM214 TMEM216 TMEM222 TMEM229A TMEM266 TMEM33 TMEM45A TMEM45B TMEM47 TMEM60 TMEM61 TMEM62 TMEM63B TMEM63C TMEM88 TMEM95 TMEM98 TMF1 TMPRSS3 TMTC4 TMUB2 TMX3 TNFRSF11A TNFRSF14 TNFRSF19 TNFRSF1A TNFSF13 TNFSF4 TNIP2 TNNC1 TNS3 TOGARAM2 TOX2 TOX3 TP53I13 TP53INP1 TRAPPC10 TRAPPC2 TRIB3 TRIM25 TRIM39 TRIM45 TRIM5 TRIM56 TRIP13 TRIP6 TRIQK TRIT1 TRMT10B TRMT1L TRMT2B TRMT6 TRPM4 TRUB2 TSHB TSHZ1 TSHZ3 TSLIG1 TSNAXIP1 TSPAN19 TSPYL5 TTC22 TTC32 TTC39B TTC39C TTPAL TUBB2B TUBB6 TUBB8 TUBD1 TUFT1 TULP4 TWSG1 TXNDC12 TXNDC15 TYW2 TYW3 UBE2B UBE2E2 UBE2F UBE2O UBLCP1 UBXN11 UCN2 UFL1 UFM1 UGT2A1 ULK4 UNC5A UPF1 UPK1B USP1 USP13 USP31 USP36 USP53 UTRN UTS2R UVSSA VAMP8 VARS2 VCAM1 VCPKMT VEPH1 VEZT VGLL1 VGLL4 VIM VIPR2 VMP1 VPS37B VSIG10 VWA3A WASHC3 WDR54 WDR75 WDSUB1 WFDC10B WFIKKN1 WFS1 WIF1 WIPI1 WRAP73 WWC3 WWTR1 YAP1 YBX3 YPEL2 YPEL4 YWHAG ZBED6 ZBED8 ZBTB10 ZBTB16 ZBTB37 ZBTB48 ZBTB49 ZBTB8A ZBTB9 ZC2HC1C ZC3H7A ZC3HAV1L ZCCHC2 ZCCHC24 ZCCHC3 ZCCHC8 ZCCHC9 ZDHHC16 ZDHHC23 ZDHHC6 ZDHHC8 ZFAT ZFP36 ZFP36L1 ZFP36L2 ZFP64 ZFP91 ZFYVE21 ZHX1 ZHX2 ZIC5 ZMYND15 ZNF106 ZNF184 ZNF217 ZNF232 ZNF26 ZNF329 ZNF331 ZNF354A ZNF394 ZNF398 ZNF414 ZNF425 ZNF439 ZNF454 ZNF503 ZNF512B ZNF521 ZNF524 ZNF536 ZNF558 ZNF562 ZNF565 ZNF57 ZNF611 ZNF622 ZNF638 ZNF655 ZNF664 ZNF667 ZNF697 ZNF700 ZNF721 ZNF730 ZNF746 ZNF750 ZNF785 ZNF790 ZNF791 ZNF805 ZNF836 ZNF875 ZNRF2 ZPR1 ZRANB1 ZSCAN21 ZSCAN31 ZSWIM6 ZUP1

Column: IJE2015-164087.nxml--Gene_symbol
Caption: list of the top 10 most significantly up- or downregulated genes was presented in **Table 2**  The top 10 most significantly up- or down-regulated DEGsC7orf62STARD9GAL3ST3KIAA1524CYGBC9orf66SLC35F4LPAR5C1orf101LRFN5RDH10FZD7S100A16CGNL1KIAA1661PGM2PI4K2BTMTC4PLCXD3PKIB
Genes (18): CATSPERE CGNL1 CIP2A CYGB FZD7 GAL3ST3 LPAR5 LRFN5 PGM2 PI4K2B PKIB PLCXD3 RDH10 S100A16 SLC35F4 STARD9 TEX47 TMTC4
